Paper: PMC9166710 (part 1 of 3)
Gene lists read by software from the paper's tables and supplementary files (Rummagene). Names were converted to human gene symbols, whatever the organism studied; row order is not kept.

Column: 42003_2022_3485_MOESM7_ESM.xlsx-Genes_-_PANTHER-Significant_P_0_05
Caption: classify the identified proteins. PANTHER molecular function analysis (Figs. 2a, S2, and Supplementary Data **4**)  Supplementary Data 4
Genes (44): XPNPEP1, SPR, NUP98, SUGT1, MMAB, ALMS1, ACADSB, STKLD1, TIPRL, PPM1B, SH3GLB1, RPIA, ATP6V1B2, GP2, HSPD1, PPP1R7, CCDC40, HPRT1, PSMA6, MS4A14, CLMN, DRC3, ODAD4, CDC37, FSCB, PSMB1, CCDC39, CFAP57, PSMB5, CCDC42, MPI, ACTN4, PSPH, PSMA4, BAG6, DHRS11, SPAG17, CFAP58, NUP58, PSMB4, ACOT7, IMMT, ACTRT3, PPP3CA

Column: 42003_2022_3485_MOESM7_ESM.xlsx-Genes_-_PANTHER-Tendancy_0_05_P_0_1
Caption: classify the identified proteins. PANTHER molecular function analysis (Figs. 2a, S2, and Supplementary Data **4**)  Supplementary Data 4
Genes (46): DNAH3, PRUNE1, MNMIP1, DEFB112, CIMIP2A, DLAT, DNAH17, HSPA9, HIP1, NAGA, SCCPDH, CUTA, ARMC12, GOT1, C1orf56, ARMC3, ACADVL, BKGD, NUP54, PSMA8, ACE, VAPB, NTNG1, GPHN, CABYR, ENKUR, ACADM, DNAH10, HYDIN, PRSS54, IGBP1, GALNS, ATP5PF, CNDP2, MCCC1, FCGBP, ACTN1, TSTD1, RNASE9, CAPG, CIMIP4, OSBP2, SEC13, GK2, PTPA, IDH3B

Column: 42003_2022_3485_MOESM7_ESM.xlsx-Genes_-_PANTHER-Not_Signifcant_P_0_1
Caption: classify the identified proteins. PANTHER molecular function analysis (Figs. 2a, S2, and Supplementary Data **4**)  Supplementary Data 4
Genes (1519): COX4I1, RAD23B, GRIPAP1, CSNK2A1, CCDC33, TXNDC8, PGAM1, SND1, DDX3X, PSAP, CCT6A, RAB14, CIMIP1, DLEC1, DRC7, BDH1, APOO, PGD, RPL23, OGDH, DNAH2, GSN, BSPRY, UQCRQ, CAT, ETF1, HAGH, ENO3, NUP62, PKD2L2, PPCDC, GMPR2, YOD1, GGPS1, SPA17, YWHAG, GDI1, MTX1, FAF1, CHKB, CIMIP4, SNAP23, NAPA, UCHL1, PM20D2, ATL3, GSTT4, IARS2, KRT84, LETM1, DPP3, DYNLL1, NDUFAF7, C3, SPAG9, RAB1B, WIPI2, HYOU1, RPS8, H3C14, PSME3, FUT8, USP5, ACAD10, CLXN, ACADM, ATP5MF, PITRM1, RPS12, RPL4, SERPINA1, RAN, IGHMBP2, STX7, PSMC5, RPL22, LMNTD2, PPA2, DRC5, FAM3B, MATR3, CAPZB, VDAC1, RGMB, OAZ3, ELOC, OAT, METAP1D, NDUFB3, MAT2A, SERPINB8, TPM1, ABHD16A, PSMD13, HSPB1, ACOT7, PPP1CB, HSPG2, ALDH1A1, APOH, CLSTN1, APEH, RRAGC, BTBD16, QDPR, FAM185A, CTSF, CALM1, PRPSAP1, VARS1, TIMM50, TUBB4A, CS, ALDH6A1, GOT2, PSMD3, ATP5F1C, ST13, PLA2G6, NUCB1, SPTBN1, MDH2, PGM1, CCDC83, FTHL17, ANGEL2, IQGAP2, ANXA7, SPAG8, SRR, DRC9, SENP8, PPA1, LGALS1, IZUMO4, SERPINB6, ATP5MK, RPL30, NME5, SPACA1, IMMT, RAB2B, HEXD, S100A10, DPYSL2, ARPC1A, DNAI4, ITM2B, EGF, SPACA3, LCN12, ACOT9, PFDN1, GID8, RRBP1, ATP5F1B, CTPS2, PSMD1, HADHA, SEC22B, KRT4, SEC23A, QRICH2, CIMAP1B, CTNNA1, TMED9, NDRG1, IDH2, ALDOC, HGD, RPS5, AK7, SPATA6, RBM8A, JUP, NDRG3, ALDH18A1, ACLY, SLC25A5, HK1, AGXT2, S100A7, ETFA, TMSB4X, SPATA31D1, FHL1, HTRA2, GNPDA1, PKDREJ, DLD, ERI3, CFAP119, FTL, VCL, SLC25A11, NME3, GGT1, ASAH1, ACTBL2, VPS26A, PGK1, FAM3C, LMNB2, MPI, MACROH2A1, GRK3, COX6C, CA3, NEDD8, SAMM50, SERPINB5, PPM1A, ALAD, NFS1, KRT72, CFAP210, PRDX2, FGB, CFAP65, FAM151B, CST6, SULT2B1, NIPSNAP2, NDUFB6, GCSH, AIFM1, ALDH16A1, EEF1D, SKP1, MYO6, NHERF1, HMGCS1, RANBP17, STXBP2, A2ML1, SLC25A20, ITIH4, LRRC51, HNRNPF, GFUS, TXNRD3, ITPA, PYGB, MAN2C1, SPTAN1, TCN2, CLU, ARG1, LYPLA1, CFAP96, SORD, RACK1, RPS19, FGG, CEP135, DEFB128, CETN1, ARL8B, HSD17B10, LCMT1, BAG2, DSTN, DHRS4, LYZL6, CORO1C, HNRNPAB, ENO4, RABEP1, GNMT, TSSK4, KPRP, PAICS, CPS1, RPL26L1, HSPA4L, ARF1, SUCLG1, SPMIP8, WDR26, CFAP69, PDHB, MDH1B, GMDS, INSL6, RAB7A, EFR3A, UQCRB, DMAC2L, TEKT1, RCC2, SEC23B, LRTM3, CAPN1, EFHC2, CSNK1G2, PDPR, LYPD4, GSPT1, SPATA31H1, CFAP263, LZTFL1, SEC31A, COX7C, AP1B1, EIF4A2, CFAP90, PLS3, NUP35, ACTL9, DYNLRB2, SDHB, STYXL1, CYLC1, DLST, CISD1, RPS21, AHNAK, MACROD1, SPINK2, CEP70, ARPC3, H2AC25, HSPA5, NDUFA11, GCLC, NACA, DNAI7, HIBCH, ESD, SELENBP1, ALOX12B, GSK3A, GAPDHS, COIL, PPP4C, RPL17-C18orf32, H2BC15, PRDX6, SLC2A3, LRRD1, LRGUK, TFF3, LXN, SSNA1, TSFM, NDUFS8, LETM2, TTC29, DNAJA3, NDUFA6, IQCF5, BSPH1, LDHC, PABPC4, CPD, ASRGL1, CPQ, YWHAB, ZAN, BRD4, RARRES1, ACOT13, CCT3, GANAB, ATP2A3, KLHL10, FABP5, HSPA8, WDR44, DNAI3, CTSB, SORT1, MCFD2, NSF, DIABLO, DMXL2, GPX3, GPD2, MROH1, ACTN4, NDUFB10, SAXO1, NDUFB4, FH, CYB5B, THNSL1, SAXO6, HNRNPH2, KRT75, ALB, SOD2, AKAP3, QPCT, ATP12A, ATP8B3, KIF9, ETFDH, KRT78, HSPB9, MYDGF, SCN2A, CENPF, RAB4A, GCLM, NPM1, GNB1, S100A12, SPMAP2, DNAJB13, PGP, CYRIB, ATP6V1E2, STIP1, H2AC20, RGS22, EEF1A1, ALDH9A1, OXR1, DCTN1, PARK7, AK9, AKAP4, TMED4, DDX19B, HDAC11, DCTN2, SPMIP2, NUDT5, PDP1, CCDC38, PCBP1, RPS4X, RNASE6, KLK8, H3-3B, SNRPD3, RPSA, NDUFV1, NDUFS3, TOMM40, CBR4, DGUOK, CTSV, TRAPPC12, EFHC1, TCP1, ACADL, RAB4B, ANXA4, KRT8, PLOD3, KRT1, PSMA6, NDUFA5, IQUB, IZUMO1, COPA, CPT1B, PLCD4, NME8, DDI1, NPPC, RPLP2, CLTB, RTCB, PSMD12, PSMD2, ALDH1A3, ATP6V1C1, TIMCC, KRT23, DDAH2, PFKL, HSPBP1, ACO2, PHPT1, CDRT4, GLUD1, ACTG1, TSSK6, AK2, FBL, MORN3, ADAM2, MAN2B1, CBR3, QSOX1, FER, KPNB1, PRDX1, HMGCL, ANXA2, PTS, ME3, WDR77, PTPA, XYLB, CSNK2A2, DNALI1, RNPEP, ACR, CFAP74, KRT31, GSTO2, LANCL2, VARS2, PFKFB2, BRD3, SPESP1, ACTC1, KRT77, SCAMP2, UMOD, PHGDH, SPAG16, COX6B2, TAGLN2, YBX3, FAM194C, PPP3CA, KRT3, RMDN1, GAS6, ARHGDIA, KCP, PPME1, PABPC1, PRPF19, SARS2, DYNC1I2, MELTF, DNAL4, CAND1, EFHB, PSMB1, ATP6V1A, DKKL1, TGM5, VIM, ACTG2, NIT1, CFAP99, COL6A3, IMPA1, PDXDC1, GLO1, ALDH4A1, AGA, RNASE4, CKAP4, ELSPBP1, SPMIP9, ADH5, MIPEP, MAT2B, RPL5, GBA1, ABHD16B, PLBD2, SPAG11B, ACAD9, GSTZ1, ASL, PDZD9, ATP5F1E, RBX1, SSR4, ACAA2, DSC1, CIMAP2, H2AC6, USP4, STK11, GMPS, SLC25A31, VDAC3, ACTA1, KRT79, DEFB136, PPIL6, CABYR, YWHAE, DHRS7B, NONO, AFG3L2, PRCP, SDR9C7, OXSM, BLVRB, VTN, KRT80, SPTBN2, LUZP2, CIMIP6, TGM1, SLC44A5, GPC2, AKR7A2, STRAP, DNAJB6, TRIM29, MFGE8, KRT73, AQP7, CLPP, CFAP184, CYB5R3, HEXB, LIPE, SLC25A6, IGF2R, SPMIP5, AK1, NUP155, TEKT2, MUC5AC, PTGR2, CFAP141, GOLM2, MAT1A, SQOR, PITPNA, CRAT, CRP, BHMT, FNDC8, TBC1D24, ARF6, HNRNPA1, CPNE3, SUGCT, KPNA3, SPACA4, H2AC4, TKFC, XPO7, MTHFD1, NPEPPS, SLC25A12, ATP5PO, UBA5, DNAH1, PODN, ACSL6, PPP2R2A, NME7, RAB5B, ADPRS, RRAGA, ACTR3, VPS13A, ACACB, SPEF2, CEP41, ACRBP, CPVL, PSMD11, TXNDC12, ARF3, PKM, ATP5PB, TGM2, ABHD10, PSMD14, LRRC74A, PADI1, CFAP70, VDAC2, H2AJ, EEF1B2, TEKT4, PGAM5, MMUT, NUP188, PHOSPHO1, AHCY, SARDH, DDX5, L3HYPDH, RAB5C, CES1, HSPA13, USP7, CLYBL, NAP1L1, DMGDH, PRPS1, PNP, LAP3, RANBP1, KRT2, TINAGL1, ATP1A4, GPX4, H2AZ2, LPP, LRRCC1, LACTB, LYRM4, PROS1, PLBD1, SPATC1, XPNPEP1, G6PD, PSMC1, COX5A, LTA4H, NDUFA10, SUCLA2, PRPS1L1, LONP1, CLPB, EIF3B, MT-ND5, NDUFS7, SPACA7, ACSL1, ACTA2, NQO2, AKAP13, ABCB8, GATD3, HNRNPC, GARIN1A, PCCB, FTMT, CHD3, ISCU, STRADA, RSPH9, CIMAP1A, NDUFB11, PHB2, PDHX, ANXA11, CFAP157, PSME1, GGCT, ACSL3, AKR1B1, ALDH1L2, CNIH2, UGT1A6, MCCC2, HPDL, MTCH2, WDR1, PSMC4, RAB10, SRSF1, RPL12, PYCR3, PSMD4, TUBB, PRM2, FUCA1, CSE1L, RANGRF, RAB5A, SERHL2, CTPS1, UBE2D3, NIT2, HSPA1A, ADK, NIF3L1, PSMA2, NMRK1, BIN2, ADGB, RBMX, RAE1, DNAJC5B, FLNB, ALDOB, PSMA5, CFAP206, TANGO2, VAMP3, NDUFS5, TOMM34, RELCH, UGP2, SCP2, BPHL, TFAM, RPN1, HINT3, PSMD7, PRDX5, ACTL7B, GSTP1, C1orf185, ATP5PD, EIF4A1, GARIN2, PSMC3, HADH, TLN1, HBB, DNAI2, EVPL, LANCL1, RSPH3, NUDT2, RMDN2, RPL24, NDUFAF5, NUCB2, SPMAP1, DYNLT2, GLYCTK, CSNK2B, MYL6, AKR1A1, RNASE10, RPS27A, SRI, RPS18, RPS10, ODAD2, ACSBG2, PLCZ1, SLFNL1, EIF3I, TK2, H2BC5, FBLN1, SAXO4, CST11, VAT1, TMEM210, PRPS2, ALDH1L1, ATP6V1H, PPIA, TPM3, ATP5IF1, FUNDC2, PRKACA, KRT15, CFL1, MLYCD, EEF2, PYGL, SLC25A3, ATP5F1A, TEX101, PDCD5, U2AF1, PPP2R5A, MLF1, UBR4, CTBS, DCAF7, TSSK2, PHB1, TF, H1-6, CAPZA2, AASS, OPLAH, GNPDA2, RAB1A, TWSG1, LMAN1, PPP1R16A, DDX39B, SPMIP6, LGMN, COASY, ODF1, PTGES3, UBC, DYNLL2, ACSS1, IQGAP1, CRISP1, RPLP0, CYB5R1, MPC2, CTH, ODAD3, GSK3B, PRSS8, HNRNPDL, NUP210L, SLC25A19, NDUFB8, GARIN3, TST, S100A2, TPM4, SPMIP1, CLEC11A, ATP5F1D, CEP128, HNRNPA2B1, CCT5, DNAJA4, DNAJB4, ACO1, FSIP2, NDUFB1, TXNRD2, IVD, CCDC183, CT83, UROD, HINT1, UBXN6, ISYNA1, FAHD2B, SPAG6, CCT2, RALGAPB, RGN, CPOX, PA2G4, NDUFA13, SUCLG2, MSRA, HIBADH, CSTB, PPL, CALR, KLK10, ETFB, DNAL1, RBBP4, ELOB, HDLBP, RPL28, TUBB6, RAB2A, GMPPA, TPPP2, TRAPPC2, SLC2A5, LTF, PEPD, BOLA3, LDHA, CPT2, PMFBP1, MTPN, GLG1, ARG2, TXN, PRUNE1, COXFA4L3, PCMT1, GLIPR1L1, PRKCSH, PRDX4, STUB1, POF1B, SUOX, BBOF1, CHCHD6, WDR93, KTN1, ARRDC5, HSP90AB1, CLTC, ROPN1L, SPACA5, PPIP5K1, RSPH1, DNAH7, LDHAL6B, GFPT1, ATP2A2, MT-CO2, TRAPPC6B, RANBP9, LY6K, PGLYRP1, GRN, NDUFB7, ACOT4, EEF1G, CYCS, PDE10A, KRT12, EIF2S1, NUMA1, CYC1, HNRNPR, SPEM3, DNAH5, CFAP144, MMEL1, CTNNB1, UFD1, CFAP97D1, PAOX, SRSF2, RPS16, GNPAT, MSMB, CFAP107, NADK2, ECHS1, CST7, TSGA10, PSMA7, KRT27, UBE2D2, EPPK1, OTUB1, CSAD, NPLOC4, KRT71, TUBA1A, ACAT2, NUDT18, ROPN1, CFAP20, RPS3A, FNTB, TEKT5, CST3, HSPB2, GLUL, LDHB, CA2, GBE1, SPACA9, PGK2, WFDC2, AGRN, NME1, EFEMP2, SIRT5, CCT8, XPO1, PAM, MVP, TRAPPC11, UQCRC2, NDUFA12, KRT14, RPS2, CFH, ENO1, HSDL2, MORN2, EIF4G1, LCN6, SAMD15, KHSRP, HTATIP2, SLC25A10, CPA5, CTSD, TUBA4A, EEA1, PSMD9, SPMIP4, S100A9, CIMIP7, MAN2B2, PARS2, STOML2, PSMD6, RBM14, HMGCS2, CFAP126, GPX5, NAXD, ACTR1A, TEKTIP1, MROH2B, CAPNS1, OCIAD1, LYZ, CUL3, ANXA5, NPC2, EIF6, PC, TMF1, GLB1L, PDIA3, PLG, ODAD1, RANBP3, PDHA1, DNAH10, UGDH, RSPH6A, CFL2, MAP1B, CFAP251, ZMYND12, EXT2, GAPDH, PRSS55, ARMC3, CTSL, PSMA3, FSCN1, LYZL4, CDH1, PPIB, NME2, ATP5ME, MMP7, MTRES1, RPS7, APOD, EHHADH, NAMPT, CCT6B, ACTL7A, GOLGA5, PITHD1, ACTRT2, DNAH12, KGD4, UBXN11, NDC1, COX6B1, MIF, MACF1, GDI2, YWHAQ, MANF, RDX, LCP1, RALGAPA1, CFAP77, C6orf163, DNAJA1, DUSP21, HNRNPM, MAST1, PPEF1, ALPL, ATP2B4, IMPDH2, CCDC42, HSP90B1, SDF4, DCUN1D1, CFAP45, UQCRC1, H3-3A, LRRC23, HDHD5, FLACC1, HSPH1, CSNK1A1, UFM1, HERC4, CFAP46, TPP2, CLIC1, REG3G, GSTK1, TSSK1B, ALDH5A1, DNAJC11, UBA1, COX5B, PAFAH1B1, FAH, EPS15, IQCK, PIERCE2, NGLY1, SMCP, HSPA1B, PSMB3, TMEM190, GPI, PSMA1, NDUFS6, ABCD3, HNRNPA3, FKBP4, GAA, ALDOA, NDUFV2, RAB8A, GNB2, TEKT3, NUP93, RTN4, TPI1, IDH1, MUC5B, PDCL2, PEBP1, CENPV, SPMIP10, FXN, DSG1, CIMAP1C, MYH1, VAPA, MYH9, ERLEC1, DPP7, HSPA1L, TNFAIP2, HADHB, ACYP1, ACTR2, GARIN4, RALA, NDUFB9, GSTM3, PPP2CA, RP2, FSCN3, LAMA5, RAB11B, CCDC136, STX2, TBC1D21, ASPA, TEKTL1, THBS1, SERPINE2, PREP, TGM3, IDH3B, MINDY3, SRSF4, NDUFA2, STARD10, CFAP161, CFAP276, FNTA, OPA1, VBP1, MAOA, CAB39, PSMC2, SLC25A35, L2HGDH, DYDC1, NDUFA9, RPS14, LMNA, NUP205, COPB2, ARF4, SPATA7, TUBAL3, LRRC18, CCIN, DRC10, EFCAB5, D2HGDH, PPP6C, SPATA18, TPR, PPP1R7, RAB11A, PRSS37, PPIP5K2, DDHD1, EIF5, PDE6D, DAZAP1, PKP1, ACTB, CAPN11, SLC4A11, NDUFS2, DRC2, ENO2, KRT36, CRISP2, SERPINB2, CRYZ, ASS1, CHGB, PRR30, VCP, GGH, GLRX3, S100A16, IDH3A, PSMB6, IQCN, PGAM2, DYNLT1, PPP1CC, SYNE2, HNRNPU, ALMS1, AAAS, CCDC63, KRT5, KRT10, ACADS, RIMOC1, ACAT1, AMDHD2, COX7A2, GSDMA, FMO5, CAP1, CBY2, TMEM89, MORN5, GOLGB1, ZPBP, APOA1, CPE, BCS1L, P4HB, KRT7, HSPE1, TRAPPC3, CUTC, PHYKPL, FN1, GSR, PSMB4, HSCB, EIF2A, CKAP5, RIBC1, TIPRL, ACOX1, C4A, MYH14, OTC, GALNS, GOLGA2, NDUFA7, EIF3H, MT-ATP8, S100A8, PPP2R1A, TIMP1, IDH3G, PRKAR1A, MNS1, CDSN, RAB18, NDUFAF8, FTH1, PSMC6, RRAGB, POLDIP2, DDB1, CATIP, HNRNPH3, CARS2, ALDH1B1, DPY30, ALDH2, PACRG, CCT7, PRMT5, CMPK1, GDA, GPHN, ADAM7, CRNN, UCHL3, TSPAN8, KRT34, ATP6V1G1, HNRNPH1, RPL23A, CNTRL, NDUFA8, RIBC2, CALM2, SLC25A1, CABCOCO1, ANKEF1, DNAH8, CFAP91, TXNRD1, IL4I1, NIPSNAP3B, DSP, NDUFAB1, KPNA4, LRRC34, PDIA4, CHCHD3, DNPEP, RPL3, RABEPK, DRC1, AUH, SYNGR4, PTPMT1, NDUFC2, H2AC12, HDHD3, PRDX3, ERP44, COL18A1, SPATA19, PFDN2, SDHA, CCT4, ATP6V1D, DPY19L2, PLEC, PFN1, VRK3, SLC25A13, LRP2BP, SERPINB12, HSPA4, AK8, PCBD2, PDCD6IP, GFOD2, RHOA, SYNCRIP, NDUFS1, RSPH14, EZR, HEXA, ATP6V1F, MNMIP1, MBD1, CHDH, GLMN, CIMIP2C, NPEPL1, KRT18, SCO2, GALC, HSPA9, MYCBPAP, PSMF1, TUBB4B, PPP2CB, BAG6, ODF2, DYNC1H1, CSNK1G1, PRKAR2A, NDRG2, ACE, MDH1, MYG1, KPLCE, FAM3D, H1-4, PTRH2, CFAP52, HSD17B4, DRC4, SNRNP200, IPO5, SOD3, UPF1, FLNA, TMED10, HSPA2, PRPSAP2, C1QBP, VWA8, H2AC21, ZPBP2, YWHAZ, CLTA, TRAPPC8, DLAT, ANXA1, HNRNPK, FDX1, NSFL1C, GCA, CAMK4, NDUFB5, EIF5A, CCDC81, KLK7, STPG4, INPP1, TEX26, DDX17, DNM2, COX6A1, ETHE1, UBB, MYL12A, ACRV1, HIP1R, UBA6, CAPZA3, RNH1, SPATA20, BLMH, MMP2, HAL, CCS, IDE, COPS3, CYB5A, HUWE1, PFKM, HSP90AA1, TMEM209, CCT8L2, RPL7, TUBA8, BAIAP2, SPMIP7, ALDH7A1, CCDC146, S100A14, TMEM38B, MCCC1

Column: 42003_2022_3485_MOESM7_ESM.xlsx-Genes_-_PANTHER-All_purified_genes; 42003_2022_3485_MOESM6_ESM.xlsx-Genes_-_PANTHER-All_purified_genes
Caption: classify the identified proteins. PANTHER molecular function analysis (Figs. 2a, S2, and Supplementary Data **4**)  Supplementary Data 4
Genes (1580): MAP1B, STXBP2, CTBS, COX7C, CUTA, RPS19, SENP8, SRSF4, SUCLG1, PSME1, UGP2, DRC7, SPEF2, REG3G, RPS5, CHD3, CPOX, SPACA4, ABCB8, CCDC81, COX4I1, EFHC1, CCT6B, GOLGA2, PADI1, TF, PFN1, PRKAR2A, APEH, MAT2A, PCMT1, OTC, PHB1, VAPA, HEXB, OGDH, CLPB, APOD, CATIP, IGF2R, CCT8, GOLM2, RNASE10, CSAD, ACTRT3, GANAB, C3, MCFD2, ESD, SOD2, IZUMO1, PSMD12, GSTP1, MMP7, KPNA4, MAN2B1, PSMC1, PRSS55, SPATA20, ALDH18A1, UFD1, CSNK1A1, KRT34, CIMAP2, CIMIP2A, MYL6, DUSP21, EEA1, PPP2CB, EEF2, FKBP4, KRT15, HNRNPA2B1, ALDH9A1, ACE, TMED4, CFAP96, NDUFB11, ALDH16A1, PGK1, NDUFA9, SYNE2, CFAP126, IQGAP2, CALR, ADK, BLVRB, DNAJC5B, DNAI4, TPM1, HADHA, CENPF, GALNS, ACTRT2, PCBP1, GNPAT, LMNB2, BAIAP2, ALDH7A1, PAICS, EIF3I, RPS10, SLC25A13, PSMA8, AK9, MORN3, CSE1L, ATP5PF, PRDX4, SAXO6, ALDH6A1, LYPD4, MACROH2A1, DRC3, KPRP, HPDL, CCDC42, CRISP2, GCLM, SARS2, ACAD9, ALOX12B, GMPS, OPLAH, H2AC20, HNRNPK, PDP1, NDUFA8, ACOX1, ZPBP, MAT2B, VIM, OCIAD1, RAB11A, DDAH2, DNAH7, ATP5F1B, TLN1, SPATA6, VPS13A, FAF1, LRP2BP, AP1B1, KRT80, TIPRL, SLC25A1, PRPS1, EPS15, RPN1, ATP2A2, TWSG1, SPAG16, RRAGA, MS4A14, H2AC4, CHDH, PRM2, NDUFS5, INPP1, KRT36, FUT8, GSK3A, ATP6V1C1, ATP1A4, IDH3B, SYNGR4, JUP, NDUFV1, TFAM, TRAPPC11, HIBCH, LACTB, RPLP0, TNFAIP2, CLMN, CFAP119, PTGR2, DNAH10, HNRNPH1, RAB1B, FGB, ADH5, PLA2G6, TMEM209, SUCLG2, GARIN4, BSPH1, NUP98, SPINK2, PSMD3, WDR26, DNAI7, CTH, TRAPPC2, SPACA5, PLS3, TBC1D21, TEKT3, MSRA, PMFBP1, ANXA4, ODAD3, PLEC, PPP2R5A, KRT12, SORD, SERPINA1, PSMB5, SPTBN2, H2AC21, PSMC3, ALAD, ARG2, NDUFC2, CAPZB, TSPAN8, DEFB128, PPP3CA, CBY2, ODF2, COXFA4L3, RNASE9, SORT1, RAB5A, ACADL, VDAC3, KTN1, EIF5A, CHCHD3, UROD, RAB4B, EIF6, SPESP1, GSTO2, PROS1, HMGCL, TST, CLIC1, TUBA4A, EHHADH, GLB1L, XYLB, BSPRY, CAPG, RPS4X, ATP5PO, SRR, ALDOC, PPM1A, CLYBL, TRAPPC6B, KRT10, QDPR, PHGDH, UBA1, ATL3, GSTK1, RAB8A, RABEPK, RSPH3, AGA, EZR, ELSPBP1, A2ML1, CTSD, NUP93, OXSM, DYNLT1, SPATA19, VAT1, TEKT4, RRAGC, UQCRB, DNAH2, PDCL2, TSGA10, PDCD6IP, CDC37, RPL12, THNSL1, RPL23A, TGM3, CAMK4, CCT4, RPL26L1, APOA1, RANBP3, ACADS, TXNDC12, TPPP2, STOML2, PPIA, COL6A3, NDRG2, LPP, SPACA3, ACO2, EXT2, CLTB, CTSB, HSPA1L, CSNK1G2, ATP6V1D, PHOSPHO1, CLTC, KRT23, ATP5F1E, CABYR, ASS1, PIERCE2, PTRH2, IQCF5, EVPL, PEBP1, PPP1R16A, GNPDA2, CNIH2, TIMP1, PARK7, PM20D2, CES1, ALB, GDI2, SARDH, ACOT7, CRP, NDUFA7, UFM1, OTUB1, TEKT2, SPMIP10, S100A7, AKR1A1, UQCRC1, ATP6V1B2, MBD1, DKKL1, CEP41, ANXA2, SYNCRIP, NDUFA10, LANCL1, PFDN2, CYLC1, PPP6C, AMDHD2, LCN6, EEF1D, VPS26A, DPP3, ARF4, FABP5, CPE, CA2, GATD3, MANF, RPS16, PGK2, EFCAB5, MT-CO2, KRT18, NME7, DDX17, FAM3B, DYNLRB2, RBM14, VRK3, NDUFA2, MACROD1, MAN2B2, TSFM, MTHFD1, PC, DGUOK, GRN, COX5A, ANXA11, LTF, OSBP2, GLRX3, PFKM, TEKT1, RPS14, SNRPD3, DNM2, BBOF1, PRR30, STRAP, SAXO4, NAGA, HSPA5, TAGLN2, EIF4G1, CNTRL, NME1, PLOD3, UBE2D3, CFAP107, EIF2A, HNRNPA1, SPATA31D1, AFG3L2, AHNAK, PRDX5, S100A2, FUCA1, IVD, ANXA1, ENO3, ACO1, GLUL, RAB11B, NQO2, IQCN, DDX39B, PTGES3, SPTAN1, NIF3L1, RNH1, ATP6V1H, MDH2, PACRG, KRT19, CFH, RP2, DNALI1, DNAL4, ODAD2, RMDN1, L2HGDH, HSPA2, TUBB4A, SCP2, VCL, HNRNPM, SPACA7, BRD4, BKGD, LGALS1, DDB1, MATR3, VAMP3, GAA, NAMPT, SDF4, EFHB, SLC25A5, DCTN2, CPD, SQOR, RBBP4, PRCP, ACTL7B, YWHAB, DDHD1, PPP1R7, CLU, C1QBP, UGT1A6, CEP128, HTRA2, H1-6, IPO5, SLC4A11, GGH, SPAG11B, LTA4H, RAB4A, NUP205, LYZ, FLNA, DNPEP, RAB18, SLC25A12, LETM2, PPEF1, CAND1, TEX101, MFGE8, FNTB, EFEMP2, SPMIP2, BPHL, RANBP1, DNAJA1, PLG, ACAA2, TXN, GPX3, PSMB3, SPMIP7, MAT1A, TEKTL1, GMDS, PPA2, DCTN1, RALGAPA1, PTPA, ATP5F1D, RPL22, HNRNPF, HSPA8, HDHD5, LRRC74A, SLC25A3, RPS8, MAN2C1, SEC23A, SPAG8, CSNK2A2, ATP6V1E2, SAXO1, UBE2D2, RPL28, FNDC8, HYDIN, ST13, RSPH14, YBX3, CIMAP1A, S100A9, RPL5, DMGDH, TMED9, MMEL1, SERHL2, H2BC5, CSTB, SDHA, GDI1, H3-3B, SMCP, UBC, GBE1, UCHL1, GMPR2, PGD, LYRM4, VAPB, COX5B, DLAT, SPMAP1, CMPK1, HSPBP1, PRSS54, BLMH, PRKACA, HSPD1, SUOX, CPQ, PPP1CB, NDUFAF7, SRSF1, ARF1, MAST1, PKD2L2, PGM1, DNAJB13, RARRES1, GLIPR1L1, RBM8A, HSCB, ATP5PB, ABCD3, LYZL6, PGLYRP1, GNB1, COX6C, DNAH5, CFAP97D1, DEFB112, CCT3, NDUFS8, ADGB, LCP1, YWHAQ, HSPA1B, UMOD, UBXN11, RNASE6, HIP1R, RAD23B, LGMN, PAM, WDR93, CLPP, DIABLO, CCDC40, RIBC2, SPACA1, XPO7, CCT7, BHMT, H3C14, PSMC4, DRC5, GSTT4, WDR44, MVP, CTPS1, HSPB9, TIMM50, TSTD1, PSMD13, SAMD15, DAZAP1, CFAP70, SPEM3, RACK1, ACTL7A, CUTC, IDH3G, PPP4C, ACADM, SEC22B, BRD3, PRSS8, KPNA3, CYB5A, PRDX6, RPL7, SULT2B1, TGM2, FUNDC2, ETFDH, HNRNPH3, CRYZ, ETHE1, CLEC11A, GRK3, RCC2, GSN, CFAP77, CFAP65, PFKFB2, TEKTIP1, CST6, CAP1, CIMIP2C, TOMM40, CLTA, STPG4, PSMD6, EIF4A2, MYH14, GMPPA, KPNB1, PAFAH1B1, DHRS4, CAT, STRADA, LAP3, RAB10, RNPEP, NUP188, METAP1D, ENO1, UGDH, RAN, RPL17-C18orf32, ARMC3, CLXN, PRSS37, AGXT2, ASL, KRT31, CISD1, EEF1G, AKAP13, NME5, CFAP91, MTCH2, FAM151B, ELOC, TANGO2, FSCB, TMED10, ACOT4, FCGBP, MCCC1, IMPA1, ISCU, ME3, SLC25A20, RPL3, GARIN3, COX7A2, BCS1L, PHYKPL, KRT8, PRDX1, PDZD9, YWHAE, THBS1, SH3GLB1, FTH1, CHKB, MELTF, ALDH1L1, FLACC1, ASAH1, NGLY1, PDCD5, RAB5B, PSMC2, DHRS7B, ALDH1A3, CCDC83, PPL, SEC31A, ATP5F1A, DRC9, PLBD1, ACYP1, CHGB, SELENBP1, LANCL2, PPCDC, ETFA, NDRG3, ATP6V1F, AKR1B1, TINAGL1, AHCY, CHCHD6, PNP, NAPA, UCHL3, MTRES1, TMF1, ACTN1, CYB5R3, OAT, ATP2B4, SDR9C7, FHL1, PSMB1, DNAJB4, PPP2CA, RAB2B, DYNC1H1, MIPEP, ALDH5A1, P4HB, MPC2, GCLC, RIMOC1, PRDX3, NDRG1, ADAM7, SPR, TRIM29, ALDH1A1, ISYNA1, CSNK2A1, S100A14, CYB5B, SNAP23, CYCS, DNAI2, MCCC2, C1orf56, SPTBN1, DNAL1, HSPA4L, NUMA1, NDUFS1, CCDC38, RPS2, CS, TXNDC8, LCN12, TSSK6, SERPINE2, LUZP2, ABHD16B, MPI, AKAP4, NDUFS3, ARPC3, PITHD1, YOD1, ALDOB, TCN2, RRAGB, SND1, SPATA31H1, RAE1, HSPG2, ACSL3, PRPSAP1, ATP6V1A, CIMAP1B, SERPINB2, DNAJC11, CCDC146, NME3, PTPMT1, CST7, MYDGF, TMEM89, ACSL1, CCS, SPMIP4, DDX3X, MT-ATP8, UBA6, SLC25A19, SLC25A6, GLO1, NDUFA6, ACTB, SPAG9, LONP1, PHB2, TRAPPC8, EIF2S1, HK1, ERI3, LRRC51, MMUT, KHSRP, ACTBL2, KRT79, DYNC1I2, ALDH1B1, TOMM34, ANXA7, ACTN4, CYB5R1, HMGCS1, RANBP17, PRPSAP2, CTSV, CFAP251, TIMCC, HDAC11, PTS, RPL30, SNRNP200, CFAP206, HNRNPU, ARL8B, HSP90AB1, CDRT4, VCP, GNPDA1, SCAMP2, CCDC63, DDX19B, KLHL10, VARS2, FNTA, SRSF2, GAS6, ASRGL1, HSPA4, HEXD, AGRN, RPL4, RBMX, GLG1, CFAP46, SCO2, NDUFB8, GPC2, ASPA, EFHC2, DYDC1, NSFL1C, NACA, COX6B2, AK2, CCT8L2, NUP58, PHPT1, GNMT, SPMIP6, SRI, NMRK1, HSPA1A, KGD4, CFL1, KRT75, NPPC, RSPH1, ALPL, ROPN1, FGG, AAAS, USP4, ODF1, ELOB, TSSK1B, RTN4, CUL3, LCMT1, SLC25A11, CTPS2, SLC25A35, TPM4, KRT71, KCP, AK1, RANGRF, SCN2A, DPYSL2, NUDT5, SUGCT, APOH, KRT7, CCDC183, PPIP5K1, DRC10, IQCK, IDH2, CARS2, HNRNPDL, INSL6, PGAM5, CFAP74, NUCB1, MLYCD, PSMC6, TTC29, MROH1, NHERF1, ITPA, CIMIP6, VBP1, NME8, COPB2, GFOD2, SIRT5, CAPZA2, RPS18, TFF3, STKLD1, FH, VWA8, ARF3, MIF, PRDX2, FAH, HSPA9, ACAT1, ATP5PD, CENPV, PRUNE1, HERC4, POF1B, PPP2R2A, HNRNPH2, EEF1A1, RPL24, RGS22, CRAT, TPP2, IZUMO4, AASS, SCCPDH, LMNTD2, TUBB4B, DYNLT2, SERPINB5, RELCH, NPM1, RAB5C, CFAP144, MDH1B, CLSTN1, GSK3B, BTBD16, PEPD, GP2, PKDREJ, FN1, AK8, HADHB, SKP1, CKAP5, S100A10, ACTG1, FTHL17, STARD10, BDH1, RSPH6A, DPY19L2, IL4I1, DRC1, STIP1, NDUFV2, HADH, CDH1, ABHD10, NME2, GLMN, SAMM50, SDHB, PABPC4, GNB2, LRRC18, ADPRS, CA3, PLCD4, PDPR, UBXN6, GSTZ1, NDUFA12, TPI1, LZTFL1, SSNA1, NIPSNAP2, TMEM38B, KIF9, CT83, FSCN3, ZAN, LRRC23, HINT1, MACF1, MYL12A, MMAB, CETN1, CSNK2B, GRIPAP1, RPL23, RABEP1, S100A12, LRTM3, ZMYND12, PSMD7, NDUFB7, GPX4, FER, DDX5, ERLEC1, MORN2, RTCB, ACR, SUCLA2, NDUFAF8, MYCBPAP, ACAD10, MNMIP1, TSSK4, DYNLL2, SLFNL1, HSP90AA1, DNAH8, STUB1, NDUFB9, EPPK1, TUBA1A, TUBB6, FTL, CPA5, HSD17B4, IDH1, CST11, ARMC12, CST3, TCP1, H2AC6, ODAD4, MT-ND5, MROH2B, KRT2, TXNRD2, FXN, KRT5, PDHA1, CSNK1G1, LRGUK, PA2G4, GSDMA, HSPA13, GPX5, HTATIP2, SERPINB6, DSG1, LMAN1, GSPT1, CFAP99, C1orf185, FSCN1, H2AC12, ARG1, PAOX, COL18A1, ACSL6, PSMA5, RGMB, IDH3A, ARHGDIA, CPS1, FTMT, KRT78, GLYCTK, ETFB, PCCB, CFAP45, NDUFB5, PRMT5, ECHS1, ARPC1A, RPSA, NUP35, BAG6, ACSS1, CFAP52, ALDH1L2, PSMA4, GARIN1A, ACOT9, NUP155, PRPS2, MINDY3, SEC23B, CBR4, ETF1, RPS3A, TRAPPC3, DMAC2L, APOO, HIBADH, ITM2B, DPP7, FMO5, RPS21, PKM, GID8, FBLN1, PYCR3, WFDC2, DNAH17, QPCT, COPA, NUCB2, GCSH, ZPBP2, ACTG2, NDUFS7, RDX, NDUFA13, SPACA9, PPIP5K2, CPT1B, KPLCE, CALM1, IDE, MYH9, ACRV1, MTX1, G6PD, NFS1, POLDIP2, PCBD2, PYGB, TRAPPC12, FAM194C, USP5, RPS7, COIL, PDHX, PPP2R1A, FDX1, KLK7, ACTR2, GOT1, NPLOC4, KRT73, COX6A1, H2AJ, H1-4, ACRBP, GPI, DNAJA3, HYOU1, CAPN11, SPMIP5, ALDH4A1, SPAG17, DCUN1D1, NONO, PITRM1, ATP8B3, STX2, CFAP161, CRNN, HSPB1, TMSB4X, KRT14, CABCOCO1, NAP1L1, WDR77, DRC4, CIMAP1C, FSIP2, ACTL9, CFAP90, PPIL6, TPR, CIMIP4, CBR3, PABPC1, S100A8, TUBA8, TSSK2, FBL, PLBD2, LIPE, VARS1, PSMC5, HNRNPR, PPP1CC, NEDD8, RNASE4, DCAF7, TEX26, ERP44, QRICH2, RBX1, SERPINB8, KRT72, PDE10A, CPVL, DSTN, CFAP58, ALDOA, QSOX1, PGP, ACOT13, ACSBG2, DRC2, SOD3, FAHD2B, RPLP2, FLNB, TPM3, IMMT, HSDL2, HDLBP, CFAP141, TGM1, RAB2A, CDSN, HPRT1, CCDC136, NDUFB10, GOT2, PKP1, NDUFA11, PDXDC1, MSMB, MNS1, ALDH2, ENKUR, DMXL2, ATP5IF1, GAPDHS, PPIB, HEXA, GGT1, CRISP1, PFKL, UBA5, TUBAL3, PPM1B, U2AF1, NUDT18, MAOA, PSMA2, ODAD1, TXNRD3, ACACB, PSMA7, LYPLA1, GAPDH, H3-3A, MUC5AC, D2HGDH, MYH1, PSMD14, ACAT2, NAXD, PDHB, GSR, DYNLL1, LMNA, PYGL, EFR3A, EGF, CFAP20, ACADSB, CFAP210, CTNNA1, TKFC, UBR4, RMDN2, MUC5B, COX6B1, ENO2, SERPINB12, PSMD4, PODN, MYO6, SLC44A5, OPA1, HBB, L3HYPDH, KRT27, ANKEF1, SEC13, LY6K, DEFB136, DNAH3, NUDT2, PFDN1, PSMA1, NIPSNAP3B, ALMS1, GARIN2, CAPN1, LXN, ACTA1, GALC, PSMD1, DHRS11, DNAJB6, AIFM1, PREP, PSMB4, ANXA5, OAZ3, KRT3, CCDC39, CALM2, TBC1D24, DPY30, HSPB2, IQUB, ACADVL, C4A, HDHD3, UPF1, PSAP, HNRNPC, HIP1, PDIA4, SPMIP1, DNAH12, IGBP1, RAB14, PSMD2, YWHAZ, LETM1, KLK10, AKAP3, NDUFB3, SLC25A31, SPMAP2, ACTR3, DLEC1, IMPDH2, CCT6A, LYZL4, CIMIP1, STK11, RIBC1, DSC1, PGAM1, PSMD9, GBA1, TMEM210, EIF3B, CORO1C, IGHMBP2, ARF6, UQCRC2, PITPNA, RANBP9, EIF3H, HINT3, NSF, SPATA7, NDUFS2, NTNG1, ENO4, TMEM190, CKAP4, WDR1, NDUFB1, NPEPPS, YWHAG, IARS2, MYG1, PSMF1, NIT1, DNAI3, RGN, CFAP157, RAB7A, UBB, ARRDC5, CCDC33, HMGCS2, CCIN, PDE6D, IQGAP1, ATP5MK, CAPNS1, LRRD1, RAB1A, CFAP69, ATP5ME, CEP135, SPMIP9, STYXL1, HNRNPAB, LAMA5, HUWE1, AKR7A2, NUP54, PARS2, PPA1, GPD2, CAPZA3, PSMD11, BAG2, PDIA3, LDHAL6B, NDUFAF5, PSPH, NADK2, GOLGA5, NIT2, GK2, GPHN, FAM3C, H2AC25, PRPF19, ATP5MF, ACLY, KRT1, HAGH, EIF5, LDHA, OXR1, SUGT1, PLCZ1, MMP2, CYC1, GGCT, FAM185A, HSP90B1, RPS12, AUH, TK2, ADAM2, PRKAR1A, PRKCSH, SPAG6, NUP62, ABHD16A, EEF1B2, GCA, HSPE1, LRRC34, NPEPL1, COPS3, SLC2A3, GFUS, CFL2, VTN, NDUFS6, ACTA2, TUBB, BOLA3, RHOA, ATP2A3, RPS27A, CTNNB1, NPC2, MLF1, SLC25A10, ROPN1L, DNAH1, MDH1, PSMA3, H2AZ2, TXNRD1, GOLGB1, CNDP2, PSMA6, ATP12A, TGM5, PGAM2, CFAP57, PRPS1L1, HGD, HAL, PSMB6, MORN5, KLK8, HNRNPA3, GGPS1, LDHC, CFAP276, SLC2A5, NUP210L, ITIH4, CCT2, ACTC1, ACTR1A, NDUFAB1, SPA17, DLD, RRBP1, CTSL, EIF4A1, STX7, PSME3, USP7, KRT77, H2BC15, XPNPEP1, HSD17B10, CFAP263, LDHB, GSTM3, SPATA18, MTPN, NDUFA5, CIMIP7, CAB39, CYRIB, DDI1, RALA, S100A16, CTSF, RALGAPB, KRT84, ANGEL2, CEP70, GLUD1, GDA, SPATC1, CFAP184, C6orf163, PPME1, LRRCC1, COASY, CPT2, HSPH1, VDAC2, KRT4, GFPT1, AK7, ATP5F1C, NDUFB4, BIN2, VDAC1, DLST, RSPH9, DSP, AQP7, WIPI2, CCT5, FAM3D, CPNE3, XPO1, DNAJA4, NDUFB6, UQCRQ, ATP6V1G1, SSR4, NDC1, RPIA, TEKT5

Column: 42003_2022_3485_MOESM7_ESM.xlsx-Genes_-_PANTHER-Huntingtons
Caption: classify the identified proteins. PANTHER molecular function analysis (Figs. 2a, S2, and Supplementary Data **4**)  Supplementary Data 4
Genes (42): ACTA1, DNAH10, ARF1, RAB8A, HIP1R, ACTC1, ACTG2, ACTB, VAT1, DNAH3, DNAH1, DYNC1H1, DNAH8, ARF3, GAPDH, ACTG1, CYC1, TUBB6, TUBB4A, DNAH5, ACTBL2, ARF4, ARPC1A, GAPDHS, DYNC1I2, CAPN1, CAPN11, CLTB, DNAH7, CLTA, DYNLL2, TUBB4B, ACTA2, ARF6, DNAL4, DCTN1, ACTR2, CRYZ, TUBB, DNAI2, HIP1, CAPNS1

Column: 42003_2022_3485_MOESM7_ESM.xlsx-Genes_-_PANTHER-Unnamed_15
Caption: classify the identified proteins. PANTHER molecular function analysis (Figs. 2a, S2, and Supplementary Data **4**)  Supplementary Data 4
Genes (5): KRT19, DMGDH, ALDH7A1, ATP2B4, PPP2R2A

Column: 42003_2022_3485_MOESM7_ESM.xlsx-Genes_-_PANTHER-Unnamed_19; 42003_2022_3485_MOESM6_ESM.xlsx-Genes_-_PANTHER-Unnamed_4
Caption: classify the identified proteins. PANTHER molecular function analysis (Figs. 2a, S2, and Supplementary Data **4**)  Supplementary Data 4
Genes (48): PSMF1, TSTD1, FCGBP, SPR, ACADM, PTPA, MAN2B2, ATP6V1B2, INPP1, OCIAD1, PPP2R2A, ALMS1, HIP1, NPEPL1, DHRS11, NAMPT, MACROD1, PSPH, FNTA, GPHN, CTH, BAG6, SH3GLB1, NPLOC4, GP2, CLMN, MNMIP1, GGPS1, PSMA4, PHOSPHO1, ETHE1, ISYNA1, CPA5, PPM1B, SUGT1, G6PD, DMGDH, GNPDA1, BLVRB, XPNPEP1, USP4, PSMA8, PRUNE1, NUP54, GDA, RNASE9, ATP2B4, CNDP2
